Source: Rummagene, which extracts columns of genes from supplementary tables. Genes are given as human symbols even where the study used another organism, and not in the table's order.

Genes (1609): PCDHGA4, RPL26, NDUFA10, STXBP2, ATG7, WDR3, CDK3, SLC18A2, FGGY, ISY1-RAB43, GNAS, PRODH, GATD3, BOLA2, ABCF1, CHURC1, TMEFF1, UGT1A9, GLS2, CEMP1, RAB11A, PPAN, C8orf44-SGK3, FANCA, DNAJB11, LTC4S, PRELID1, NME2, EME2, CISD2, HLA-DQA1, DALRD3, AKR1C1, LAT, ANKRD11, C1QTNF9B, DNAJC19, STARD5, ATF7IP, ARHGEF35, FAM156B, HNRNPA0, C3, ZNF703, MALL, MTCP1, MT1G, GTF2I, DDTL, ZNF224, ZBTB20, POLR2M, SMAD2, HS3ST1, DBNDD2, LIX1L, SRXN1, ADAT1, MUSTN1, CLK3, SPATA13, MOK, LYPD1, SYVN1, TMEM140, SAA4, MTHFS, CSTB, UQCRB, GRK6, PGAM2, DDX19A, PRIM2, FAM25C, SYCE1, H2AC25, TBC1D3F, GPR39, IAH1, ITM2B, DDAH2, NDUFB1, SRRM5, HEXIM1, BAG2, ZNF564, FXN, CARM1, SLC9A7, RPL18A, CLU, CCPG1, ACSBG1, VPS33A, ANKRD39, PCDHA2, LSM2, POLR3H, LIN37, CXCR5, ALG13, PSMC3IP, SULT1A3, TUT4, NACA2, PIK3C3, ASB6, AMY1B, IGLL5, FOXD1, GTF2IRD2, CCNK, ZGPAT, F8A3, NPM1, CHCHD3, SLC7A6OS, TCHP, CFLAR, PYROXD1, STON1-GTF2A1L, ARIH1, RAN, UBXN11, TMEM138, NUDT4, KLHL23, MLLT1, ELFN2, APOM, ABCB6, TEKTIP1, EGFL8, WDR83, ZNG1E, ARG2, DAXX, RPS27, RPL7L1, SH3BP5, HLA-DQB1, AKR1C4, FAM151A, HNRNPA1, ZNF747, SLC5A3, KRT4, TWIST2, AP3S2, TRAPPC5, MMP24, SLC25A6, ACP6, TMEM200B, RPP30, AKT2, TSTD2, CCDC152, ANP32D, KCTD7, SPRR1A, PRRC2A, MRPS24, ITFG2, COX7A2, MRPL23, C2orf15, SMYD3, SPRR2F, VAMP7, SEC24C, VPS52, APOC4, SPINK8, ZNF354C, MDC1, SRGAP2, COMMD4, CENPP, PDCD6, DISP2, TECR, LY75, TUSC2, TPM1, FAXC, NDUFA3, FAM161B, SNURF, CGREF1, DDX47, IL17D, ZBED6, BACC1, RAB3D, BROX, NAPA, TXNDC5, ALDH7A1, SUB1, MSH5, FNTB, CHURC1-FNTB, SEMA5B, LCN6, RNF5, ENY2, RAB3IP, ADAP1, ARL2BP, MMEL1, EGLN2, TRAPPC12, CFAP251, NOMO3, SNRPA1, VTI1B, AGER, ATAT1, WBP1, TCEA2, TRIM34, TBC1D7, NDUFS8, C12orf60, CSNK2B, NOL12, ITIH4, SETD6, CLCC1, RPS23, SPANXB1, RNF39, IGF1, XBP1, LY75-CD302, TNFSF13, PIEZO1, PLGLB1, ARL6IP4, TMEM97, VARS2, SOCS1, MRPL50, BRD2, TNNC2, UGT1A6, XAF1, CPZ, UBE4A, PRR19, ZNHIT3, USP15, POLR1D, ENAM, RAD9A, ATXN3, GTF2H2, AKR1C2, STEAP1B, CHDH, RAB6C, TXNDC17, HAUS7, NEDD8-MDP1, ASPSCR1, P2RY11, CPOX, PAIP1, LGALS9B, NDUFB2, NACA, SLC44A1, SMCR8, GGCX, SOD2, CTAG1A, TRIM56, PILRB, SMN1, PCDHAC1, C15orf40, SNRPG, TAPBP, SEC11C, RPL39, GABARAP, C6orf47, CNNM2, ATL3, FAM156A, PIK3R2, CCDC142, TAX1BP3, GCSH, RPL31, DNAJC25-GNG10, HAS3, KRTCAP2, DEFB4B, SARS2, NR2C2, PTRH1, IGFLR1, CERKL, RHEB, SNX32, PTH2R, H4C12, HAMP, NDUFS6, TOP3B, ARSG, TNF, UQCRFS1, IDS, DEFB103B, MXD3, COX16, SLC5A2, KRT85, HIPK3, GPHRB, MAPKAPK5, LNPEP, PET117, C7orf25, RAMAC, PAQR3, TM4SF18, APOC2, ZNF337, ST20-MTHFS, SAA2, NHEJ1, TNPO3, HCAR3, ASAP2, SYNC, TBC1D3, IFI30, RAP2B, ZDHHC24, ATF7IP2, RPS10, ZC3H14, PCDHGC3, TMEM183A, HLA-E, CBR3, ZNF668, FAM168A, DNAAF19, CLDN23, CFHR2, EIF4E, ITPRIPL2, SULT1A1, UNC5CL, CORO7, MAP1LC3B2, PDF, HLA-DPA1, PNMA6A, CA5A, FAM204A, HLA-DRB1, SMS, STIMATE-MUSTN1, PRXL2A, NADSYN1, ZNF585A, ZNG1A, HOXA9, RPL6, C11orf71, LY6G6C, CISD3, HNRNPA1L2, CT45A3, GJD3, SLC46A1, OGFRL1, COX7B, AMN, RAB11FIP1, CCL4L2, RHOF, KCNK15, ANGPTL6, VARS1, HMGB1, ATP5MK, YAF2, UQCRH, GOSR2, QKI, H4C9, ABHD14A-ACY1, ZNF593, LLPH, CYB5R2, KIAA0408, IPO4, TPM3, KCNMA1, SRMS, CLEC18A, RBM34, SGK3, IL18BP, HLA-DRA, CCDC117, SYCP3, ABHD16B, DHX16, DNAJC17, ABI2, HPCA, VWA7, GTF2H4, NDUFC2, IMMP1L, PSMC1, GDF9, CLEC2D, SFT2D3, TAP1, MT1B, RNF169, AP5B1, HLA-DMB, H2AC15, ZBED11, PPIA, PCBP2, CIMIP2A, CLEC18B, CST2, CYP2A7, HSPE1, NQO2, CRYAA, VPREB1, RANGRF, RPS17, C11orf58, RPL32, CT45A5, NBPF11, COMMD3-BMI1, TRIM14, NDUFV2, PLA2G12A, CT45A1, MTFP1, PCSK7, MTG1, NDUFA13, RILPL2, AIF1, PDGFRL, PCDHGB4, UGT1A4, CCNF, FGF11, SCNM1, SDR39U1, PCDHAC2, SNRPE, SERPINA3, LENG1, TGFB1, HLA-DRB5, PSORS1C2, SLC7A6, GPR27, NDUFA11, SPRR2B, GSTM1, CACNB4, CNTD1, TMEM134, KRT72, SPSB3, NBPF14, TAF4, GADD45GIP1, PMF1-BGLAP, C11orf52, CST4, RYR1, TMED1, H3C2, DSE, CASKIN1, CCZ1B, LTO1, MAGEA2, NUDT17, ANK3, SARM1, ALG1, UGT1A7, TSPAN31, HLA-DPB1, RASA4, AIDA, DOC2B, H2AC13, SARNP, CFB, IGLL1, BMP8A, RPL36A, NBEAL1, PABPN1, PROX1, COG8, MAGED4B, UGT2B17, ETFB, MICA, TNXB, SEPTIN1, SLC3A1, GTF2IRD2B, RPL22L1, CKS1B, RPL9, PCDHGA6, PAK6, KHNYN, FBXO22, IDH3A, PAM16, HSPA1A, JMJD7-PLA2G4B, PCDHGA11, ZBED3, ZNF629, LTB, MYL6, PPP1R10, STIMATE, LYSMD4, RPL4, P2RY8, TRIM15, NOXO1, GCHFR, H4C4, KRT86, KLC1, NFAT5, RELL1, MGAT2, RPS24, PCDHGA3, SDHAF2, RPP21, DGCR6, BOLA3, TMEM154, RPS18, TRIM39, ACAD11, POLR2F, BCAS4, PWP2, CCDC12, PCDHGA12, UGT1A1, BRAF, NOMO2, CCDC85A, ATF6B, TMED7-TICAM2, DMKN, IER3, LRRC37A2, SSR4, OVCA2, EIF5AL1, ACSL6, TRIM6-TRIM34, IKZF3, OPN3, INCA1, NAA10, NDUFS7, S1PR2, GPR75-ASB3, H2BC9, DNASE1, SESN3, GTF2H2C, EIF4A1, UGT1A8, TNFRSF6B, DCUN1D5, SNORC, ANKHD1-EIF4EBP3, SFTA2, PCDHA1, PMM2, FKBPL, H3-3B, NT5C2, BEST1, IER3IP1, H1-4, HLA-B, TRIM39-RPP21, CYP51A1, SYNE1, ZNG1B, SIK1, CRIP1, H2AC19, RXRB, C6orf120, NOXA1, PCDHGC5, F8A2, PCDHGB1, TTLL3, ATP5PO, TCF19, ZFPL1, SPTAN1, TBCA, HLA-DOA, C2, ZNF135, BHLHA15, CKMT1B, KLK14, PCDHGB6, UTS2, ADH1A, CTNND1, VPS4A, CDRT4, EEF1D, CCDC85B, ZNF121, FOXH1, EIF4EBP3, DTWD1, PFDN6, MRPL41, PIGY, MTPN, SSH2, AK2, RBM4, NUCB2, NME7, SDCBP2, FCGBP, SDCCAG8, YPEL1, DYNLL2, PCDHA7, ARID4B, DEXI, SULT1A4, MRPL46, GRAP, ZNF770, PCDHGA8, HBA1, FNTA, C22orf39, TUBB, RPS20, CD163L1, ARHGEF18, HP, LRPAP1, RPS27L, PKMYT1, SRPK3, H3C15, SOHLH2, ZNF410, RNF24, NIPAL2, HERC3, PHF20, PVRIG, CHCHD5, COQ6, RAB5IF, PDXK, PPP1R18, NDUFA5, ALKBH6, CYB561D2, RPL24, CMC2, FEM1A, RPL41, HPS3, NDUFA7, PRICKLE4, BRF2, PPAN-P2RY11, FXR1, MUC12, RPS29, PSMG4, SSBP1, KRABD1, ZCCHC3, PILRA, NEDD8, POU3F3, DUOXA2, RBIS, TBC1D14, FHIT, THTPA, TRIM27, CPT1B, CLN5, STUB1, MYCBP, SRR, KMO, SNX22, RALGAPA1, ZNRD2, PTPRJ, VAPA, ANKHD1, ZC3HAV1L, LDLRAD2, FUNDC2, ATXN7L3B, RANBP1, CSF2RA, ANXA9, MEMO1, LCN10, TUBA1B, SPCS2, PCDHA5, CD72, IL4I1, CYP21A2, TRAPPC2L, ADPRHL1, H2BC18, ALDH1A2, FCGR3B, HOXD9, MOB4, CCDC154, HSD17B2, MMP19, LCE1F, KYNU, CCDC107, BSCL2, PCDHGA2, FZD4, HLA-F, MUC21, HEMK1, ANKRD23, CACYBP, SLC27A5, DYRK4, CD68, S100A7A, NOTCH4, ZDHHC3, HMGN2, GET4, MPV17, VGLL4, SKP1, GTPBP6, ENDOG, SLC5A10, RPL39L, IFITM2, NAGK, RBM8A, RPL23A, LSM3, NBL1, DCN, HNRNPA3, MAP3K12, COX6C, IGF2, C6orf136, PSMB10, SLX1A, BLOC1S1, ZNF90, LUC7L2, RNF103-CHMP3, VDAC2, MIF, SDHC, EEF1A1, RPL27A, PSMD6, TMEM59, DDR1, PLBD2, PCDHGB7, POM121, RPS14, TM2D3, RHOU, AGAP9, MAGED4, DND1, HDAC2, FSBP, GOLGA7B, SRCAP, H3C12, PSORS1C1, CCR6, NDUFA9, FTH1, ATP5F1E, EDARADD, PHYHIPL, AOPEP, PCDHA9, CMTM7, PHKG1, NLRP1, MATR3, GNGT1, CTAGE4, EHF, EIF3CL, LY6G6D, RBMS2, CDC26, RPL28, NRAP, LPA, FAM47E, TUBA1A, MPPE1, TTC4, SRP19, KRT75, SF3B3, SPDYA, PPP1R42, GSTM2, MRPL12, PCDHA3, OR2A7, RPL13, HSPB2, LUC7L3, SSR2, MZT2A, ALDH2, MSMP, GCOM1, SLC44A4, SRFBP1, BMP2K, PYGO2, FEM1B, TREX1, RRP7A, GALNT4, POC1B-GALNT4, RPLP0, SLC12A9, PCDHGA7, RBM27, ACOT1, RAPH1, NAP1L1, APOBEC3A, SLC35E2B, EME1, HSPG2, PRKRIP1, H3-3A, HLA-G, SDHD, HPR, SANBR, DERL2, EPPK1, BIVM-ERCC5, CCDC159, EHMT2, TATDN1, TUBB2B, RPS19, A1BG, IQCK, KRT6C, H3-5, RPL38, SERINC4, MICOS10, SIX5, THAP3, PCDHGA5, ASPG, KRT7, CIMAP1B, RPL15, ATP6AP2, NUPR1, UBD, CENPO, WFDC1, PDE4C, SAMD4B, PGAM1, CSNK1A1, HRH2, UBE2S, SLC25A26, SLX1B, CLVS1, RPL37A, DLEC1, RBMXL1, H2AC20, SOX10, KCND3, LMAN1L, MDP1, MAGOHB, ASMTL, H4C11, CCDC57, PPP2R5C, MRPL38, ZNF814, IFT172, NRARP, TMED3, SH3BP1, CHMP4A, RGL2, GLIPR1, COX4I1, BDH2, PLA2G4B, ZBTB12, CKLF-CMTM1, HSBP1, C1orf54, CYB5D1, NIT2, ALG14, GPR21, PHF10, HIC1, FXYD2, OBP2A, PALM2AKAP2, ZNF575, GARIN5A, B3GAT2, NDE1, PLCXD2, PLD4, IFI27, TMBIM4, DDT, PLGLB2, RABGEF1, ATOX1, NAA60, WDR12, TOMM7, DNAH14, H4C15, TIMP3, C22orf23, CKMT1A, RPL10, ANXA2, PPT2, MGST1, MUCL3, SSPN, H4C5, TREH, GNAI3, ADORA2A, FGFBP2, AVPR1A, PSMC6, GABBR1, HOMER2, KRT73, RPS7, ARHGAP8, RASEF, GPSM3, RPS3, AMY1A, C15orf61, KRT222, NUDT3, TMOD1, CAMK1, GCC1, LHFPL5, JSRP1, PGAM4, GSTA2, SYCE1L, KRT79, PPIAL4G, TAF10, CHST12, NBPF1, MAGEA2B, MDM2, ECSCR, KLRK1, NFKBIL1, PRKAR2A, ECHDC2, H2AJ, EXOC7, TUBB3, ATP6V0C, APOLD1, CD302, RBL1, PCDHA13, IKBKG, LRRC8E, SRRM2, PDK3, BBS1, SLC29A2, NGRN, CNPY2, FBXO16, TXNL1, ERCC5, RWDD4, C4B, C6orf15, MEF2B, NHSL2, PSMA4, PLLP, KREMEN1, GLUD2, EIF3L, RPSA, MUC16, HYI, BCKDHA, INO80B, AKR1B15, B3GALT4, MREG, EIF3M, RAP1B, CHRDL2, NRM, POLR1G, RPS2, KRR1, KRT6B, MAP3K13, RSPH9, MFSD11, FADD, CDKL1, PTPRCAP, CD99, PHC1, BBIP1, FSCN3, B2M, CCDC51, CORO7-PAM16, KRT19, RBBP4, AARSD1, RDH5, MRPL30, RNF130, P2RY1, SAP25, LSM5, TUBA1C, ILK, GGTLC2, FIBIN, POU5F1, H3C14, AGPAT1, EIF3C, NBPF15, KIFC1, SKIC8, RAB43, RPL14, COX19, PRORP, JMJD8, ALG9, HEXA, DHRSX, DENND10, AGBL5, NKAP, MYL6B, PCDHGB2, HOXA7, VAMP2, MPZL3, AS3MT, CBS, FOXC2, RPL17, LIME1, RAB4B, GINS2, PPTC7, RING1, SCLY, ZFYVE21, TM4SF19, FLOT1, AMACR, PDXP, RPS28, CHORDC1, PINK1, CAPN3, EPN1, SENP3, SH3D19, IL24, NBPF10, TEN1, MRC1, MYO18A, NDST2, ARHGAP4, CNKSR3, ATP5MF, CCL15, TTC7B, STRADA, METTL24, JMJD7, PBX2, MAGEA9, FAM25G, SAP30L, SLCO4C1, MLYCD, SAPCD1, EMG1, S100A13, ZKSCAN1, NBPF9, SNX15, ABHD16A, AK1, DHRS13, C19orf44, RNASET2, PCDHGA1, CD37, RPL13A, C1orf21, ALX3, RPL26L1, TICAM2, ZNF286A, MMACHC, PCDHA11, POP4, ATP5MF-PTCD1, PTPMT1, CTAG1B, SEC16B, HIF1A, PREPL, GTF2A1, MORF4L1, CHRNE, USP34, TRIM59, B3GNT4, SUGT1, PRR4, NDUFC2-KCTD14, CFAP298, SMG6, RNF115, TRIM38, ATG10, GPANK1, GNG10, SNRPD1, CCL14, CSDC2, RPS15, NPB, RPL30, NUDCD2, CD27, TM9SF1, CERS6, LETM2, TMEM120B, MRPS33, PEDS1-UBE2V1, HEATR1, PCDHGB3, FCGR2B, COG5, MACROH2A1, ATP5MC3, AP4M1, SRSF10, ANKRD33B, HM13, MTREX, URGCP-MRPS24, MRPL52, AREG, PMCH, RAB24, SMARCE1, ZBED1, PCDHGA9, DUSP16, MRPS18C, ZNRF3, FGF13, TENT4A, PDE4DIP, CFHR1, DPH1, RPL22, ZNF706, GNB4, OMG, HCN3, HLA-DMA, PSMA6, HGS, SPNS1, POLR2J3, GNG11, KCTD14, SCRG1, SKIC2, GPS2, ZNF207, AMY1C, LRCH4, KRT6A, RTEL1, MIA, GOLGA8A, RPL34, H3C10, CAMTA1, U2AF1, GPRASP2, GSPT2, PIN4, KBTBD4, DDX39B, SPATA21, RAVER1, RFFL, CALML3, PSMB8, MYL5, IL3RA, RPS10-NUDT3, TYMS, ZFP57, EIF4E2, NTPCR, RPS27A, C4A, GLRX, PCDHA8, SNRPN, CDK11A, H2AC7, SLC31A2, NEDD4L, TARDBP, SERF2, CCHCR1, NR1D1, PI4K2B, MAZ, MICB, IRF9, ORM2, FBF1, ZNF595, SCO2, OGFOD2, TUBB6, ITGAE, POLD4, CHKB, PIGP, MT1A, HLA-DOB, FLT3LG, NPEPL1, RPS26, HLA-DQB2, SFT2D2, GAGE1, HOXC8, ATP5MG, RPL23, SORBS2, FXYD6-FXYD2, LEFTY2, FXYD1, MACF1, CDSN, H2AC18, NAA38, CCZ1, FGF14, AP1G2, PSMB9, TAP2, DEMA1, DDI2, PEX10, POLR1H, POU5F1B, BCL2L2-PABPN1, HNRNPUL2, FCGR1A, SERPINB10, CUL3, CCDC127, MPRIP, ICAM3, NEB, TNFRSF13C, PRSS1, SAMD11, GLTPD2, GLDC, PTCD1, H3C8, CNIH4, RPS15A, SLC9A3, HDAC10, NEU1, COX7A1, RPL21, LENG9, MRPL53, RNASEK, RPS3A, CHMP3, RAB5B, TPSD1, GIMAP5, SLA2, CLMP, ZNF511, CALML4, FAM47E-STBD1, SLIRP, PSMA1, RPL7, ICAM4, FAM209A, MTHFD2L, H4C8, COMMD1, ANXA8, MARCHF7, CBX6, MRPS18B, MAVS, RPL18, LRRC24, TPT1, ICOSLG, FARP1, GPR146, SAMD14, MTHFD2, NME1-NME2, SEPTIN5, GATC, C18orf32, GNL1, TMED8, HLA-C, RPL37, TOMM6, POLR2B, PHLDB1, GSTZ1, MCTS1, TOMM5, NDUFB8, NAIP, WHR1, GRHPR, TMSB15B, UBR4, ADAM17, KALRN, ATRIP, PDLIM2, FAM177A1, CPLX3, DST, STK24, PSMA2, CCDC13, RNF187, RPL35A, SLC25A35, NDOR1, AP1M1, UBA52, LRTOMT, BAG6, HS3ST3B1, HBA2, RPS9, MRPL42, MTX1, NICN1, GSTT2B, NSL1, KRT14, MRPS17, UBC, BOP1, TRIM31, YJEFN3, C19orf33, H4C14, EFCAB11, ZNF775, CLIC1, CYB5A, BEX1, RECQL, H3C4, SP8, GSTM4, RNF31, DDX6, ZRANB1, FABP5, DONSON, TRIM69, AKAP17A, CEPT1, CLEC18C, OLA1, UGCG, PRSS3, MGST3, CMC1, KLRC4, ETV3, ARPIN-AP3S2, SP110, FAM133B, IPPK, ZNF322, BMI1, C1orf56, C1RL, RPL12, THEM5, HLA-A, ZDHHC20, CEP43, HS6ST3, HOXC4, TREX2, TRIM26, B3GNT9, HEBP2, CIDEB, SERF1A, SLC39A7, PABPC3, ANKRD30BL, C1QTNF5, UBE2V1, LY6G5B, CSRP2, TMEM79, EEF1G, TUBB2A, MYZAP, REL, TBCD, LSM12, WDR46, PAGE2B, NOPCHAP1, WDR73, ARSI, PCDHA12, CAPN12, RBM14-RBM4, UCHL3, HSPE1-MOB4, ZNF677, H3C6, MRAP, HSD17B1, KCNMB1, DIABLO, LRRD1, PLCXD1, ISY1, EIF3F, UGT1A10, CYSLTR2, HAPSTR1, PCDH20, SERINC5, COX20, PRPF39, GPR157, ZACN, NFATC3, NOP16, PIGF, APOOL, PCDHA6, THOC3, EXOSC7, GNAQ, SLC39A4, ISG20, SCHIP1, UTP14C, MRPL22, PLTP, PZP, CEBPA, ZBTB9, SIVA1, PRCP, LST1, SH3YL1, DNAJB6, UFSP2, ACY1, ENO3, LGALS7, POLR2J2, RDH14, LPCAT3, GAGE10, ATP6V1C2, HSD17B8, DNLZ, PPP1R11, ELL3, F8A1, MTMR3, HNRNPH2, LYNX1, SLC12A5, DEFB103A, SLC19A1, MUC6, TRIOBP, GP1BB, PSMD9, FOXQ1, PCDHGA10, PRR3, ZBTB22, RNASE4, HSPA1B
Column: 41598_2020_59516_MOESM3_ESM.xlsx-S2B_-_4_fold_diff-Table_S2B_Discordantly_quantified_DQ_genes_across_multiple_pipeline-pairs_showing_four-fold_difference; 41598_2020_59516_MOESM5_ESM.xlsx-S4A_-_TCGA_Discordant_Samples-Table_S4A_Discordant_samples_which_have_divergent_expression_values_for_DQ_genes_in_TCGA; 41598_2020_59516_MOESM4_ESM.xlsx-S3A_-_TCGA_fold-change_diff-Table_S3A_Large_inter-pipeline_differences_in_fold_change_estimates_for_the_same_sample_pairs_among_discordant_genes_in_TCGA
Caption: DQ genes (11.61%) are known to be frequently affected by multi-mapping reads (Supplementary Table **S2**)  Supplementary Table S2

Genes (1202): EHMT1, PI4K2B, GNB4, MSMB, GOLGA8O, LRRC37A2, P2RY1, PI4K2A, MTFP1, SULT1A3, MUC12, C4A, SPCS1, RPL36A, TLDC2, ENY2, LDLR, MRGBP, C22orf23, TRIM13, MRPL23, HLA-DRB5, CHMP3, FRMD4A, WFDC1, ZNF540, TAF10, TRIM14, HBG2, TATDN2, SIAH1, ATP1B1, RPL10, ZNF638, CDK10, ZNF593, THAP3, ARPC5, RPS26, CYREN, GTF2IRD2B, TBCD, SNRPD1, MYL5, BCAS4, FIBIN, P2RY11, GOLGA8A, AREG, SERPINB10, GOLGA8H, IRF9, PHKG1, TEKTIP1, C19orf44, BBS1, ACTA1, HPCA, STRADA, CDK3, TCF23, NPIPA7, CORO7, ZNF358, PAM16, SYNE1, H4C15, SLA2, RPS24, C15orf40, SPATA13, F8A3, SLC35A1, TMED3, MGST1, RAB5B, FAM204A, CHRNE, GATD3, TTC7B, MT1G, NEB, RAB5C, BIVM, WDR83, DBNDD2, CKS1B, ELL3, RPS19, SUGT1, SARS2, GTPBP6, NPIPB3, NTRK3, DHRSX, SLC4A5, POLR2J3, CCDC142, LRATD1, RPL28, TSNAXIP1, HEPACAM, OPN3, ATP6V1C2, PSMA2, EMC10, JAZF1, DOC2B, JMJD4, MAFK, SDCCAG8, HNRNPA1, SLC48A1, PSMC3IP, SLC31A2, MAL2, RPS15A, HEBP2, ATP6AP2, PPP1R12B, TTC4, YJEFN3, IL4I1, JMJD7, LIPT1, FAM151A, AGAP4, WBP11, NDUFS7, RAB5IF, COX19, RELL2, SPRYD4, RASL12, RPL23A, MEMO1, MTREX, MRPL38, C1RL, GNAZ, APOBR, HLA-G, GSN, EVI2A, CMTM6, CBR4, SDHD, MSH5, UNC5CL, CYFIP2, PLGLB1, PCDHGC3, ZNF395, VAMP2, PRXL2B, TMEM185A, LDLRAD4, CXCR5, SMN1, MOB4, H2AC19, OGFRL1, FXYD2, DDI2, CALML3, SLC7A6OS, SH3D19, PLD6, FARP1, NBPF11, NTPCR, EPN1, NDE1, CLN3, MPPE1, ZNF410, NDUFB1, UBE4A, SAMD14, SNTB1, PFDN6, GNG2, BEST1, NBL1, TRAPPC5, C1QTNF3, ACSBG1, GPR75-ASB3, RECQL, RGS3, RPS3A, VPS37B, NQO2, SMAD2, NDUFB2, RPS21, MYH7, MGAT2, RBM4, UQCC2, PCSK7, ARG2, TMEM200B, KRT10, LRFN4, CENPO, MACF1, RELL1, CSNK2A3, ACY1, SMAP1, TMBIM4, CDC26, HBA1, PCF11, RPSA, IQCC, SERHL2, NICN1, ZBED11, MED11, MAPKAPK5, NKD1, PCDHGA2, MUC20, SLC39A4, ECHDC2, NPIPA2, PKD1, MMP23B, RAVER1, EPB41, CELA3A, RPL31, TIGD7, PREPL, TUSC2, ZNF90, MTNAP1, C18orf32, HEXA, PDPR, RPL13, PTPRCAP, NR2C2, SLC25A37, C1orf54, RPL27A, TOMM5, SRXN1, SPATA21, ATG10, SPCS2, RAB11FIP1, RSPH9, HS3ST3B1, MRPL46, CMC1, RPS9, RPL18, POP4, NUP93, HLA-DQB2, CCDC85A, MAGED4, PHYHIPL, DNAJC15, DDTL, GID8, RAP1B, TLCD2, CCND1, SMIM5, TSTD2, CASKIN1, CISD3, NDUFA9, CHMP4A, PLD4, STIMATE, GCOM1, NOXO1, SLX1B, IER5, GCC1, KRAS, FEM1A, HIC1, B3GNT5, APOLD1, MTSS2, VAPA, SMIM7, NPIPA1, HNRNPA0, FAM156A, SLC22A23, ANGPTL6, RPS27L, PDLIM2, AP1M1, NOXA1, SLC9B2, M6PR, MTCL3, NPM1, P2RY8, FGF14, TRAPPC12, PRODH, MAP1LC3B2, RTRAF, AMY1B, BIRC5, ENDOG, TMEM186, BTBD6, ACOT1, FAM156B, AMY1C, ERLIN1, NAA38, MRC1, RAB3D, FN1, POLR1D, TIMM23B, CHURC1, CHST12, VGLL4, PSMC1, HABP2, SLC3A1, RPL7, SULT1A4, HAPSTR1, BAG2, NACA, RGPD1, NOP9, RPS28, FBXL8, TUBB6, MTCP1, DOCK11, ZNF629, B3GNT4, MYO15B, CCL15, PDZD8, BACC1, NPR3, PET100, PGAM4, STOM, GCSH, GBGT1, SPTAN1, YPEL1, PSMD6, MMP24, TREX2, ANAPC11, MUC5AC, HOXB4, HAS3, CLPS, NAA60, SYNJ2BP, KRT2, TRIM39, TYMS, ABI2, POLR3H, MARCHF7, ZNF776, SCO2, PPIA, PSMD9, VKORC1, TMEM236, SNX22, ZRANB1, JSRP1, PPP2R5C, ENAM, ASAH1, NBPF15, JMJD8, POM121, NUCB2, RPP38, KCNMA1, E2F5, RPE, SLC5A2, AGAP9, CFHR1, RPL37A, PCDHGC5, NFATC3, SZRD1, MTUS1, POLR1H, MYO18A, TLNRD1, EIF3M, TFF1, TNPO3, DLEC1, CRCP, GFER, COX20, HSBP1, KIAA0408, FBXL15, DALRD3, TPSD1, CSDC2, MRPL52, PCDHGA7, DES, IGF2, ANKRD33B, DMKN, CD68, RPL18A, TARDBP, MSRB3, KRT1, TREH, RPL17, PABPC3, KIF9, RPL34, ZC3H14, ZNF700, MPI, UQCRB, B3GNT9, MICOS10, ITGAE, FOXQ1, SLC46A1, PLA2G4B, UFSP2, MACROH2A1, CALM2, GTF2IRD2, ZGPAT, H3-3A, PIGP, C12orf43, CTAGE8, B2M, C11orf71, FOXH1, RNPS1, BOP1, AMN, CHAD, TRIM52, JAM3, CSRP2, CA5A, EMC6, SRR, HNRNPA1L2, GSTM2, ZNF587, CDCA4, NHEJ1, KALRN, AUNIP, ZNF770, BMP8A, PCDHGA6, PCDHGA1, CNNM2, CAMTA1, TYW1, NUDT3, ARHGAP8, CPZ, RPS3, HAUS7, TUT4, EME2, PCDHGA12, ATP5F1A, RBM34, HNRNPH2, MT1M, AP3S2, UBL5, IFI30, LENG1, GSTA2, ANAPC15, CRYBG3, GOLGA6L9, PCDHGB3, LYRM9, RPL37, PRR4, DST, NDUFA7, C19orf25, RCN2, MMEL1, NEDD8, MAFG, HERC3, PTRH1, CNTNAP3B, AOPEP, DUOXA2, CCDC152, RPL21, VCF1, SNRPN, COXFA4L2, SLC7A6, SPRR2B, FGGY, RASA4, CCDC85C, PPP1R11, NDST2, LDLRAD2, SLC25A29, ZDHHC20, CXCL12, TIMM22, NPPA, CKMT1A, PCDHGB2, FABP5, PGCKA1, TECR, STMP1, PAK6, ZBTB20, IFFO2, EDARADD, SIGLEC5, LRRC37A, APOC2, SNX21, BMI1, COX6C, UGT1A7, EGLN2, ARHGEF18, NEDD4L, IFI27, PLIN4, RPL15, ZNF10, PIEZO1, PRAP1, MYZAP, RPS23, DTX4, BCL2L2-PABPN1, EIF3CL, S1PR2, B3GAT2, C1orf56, URB1, DNAJC17, PLLP, SARNP, SSBP1, EPHA1, DRC12, GGCX, RPL39, CD302, PEX6, SH3BP1, FGF2, ZACN, ZNF625, UBE2V1, PIGH, NHLRC2, NPEPL1, CPLX3, NDUFA1, H4C14, ALG9, CKM, MMACHC, FMC1-LUC7L2, PCDHGA3, NME1, VRK2, TPT1, TMPO, EEF1D, ZNF575, TMED7, SP100, COA8, KRT79, SETD6, RPL36, DNASE1L2, UGT1A1, UBA52, NBPF14, SSPN, EIF4E, SLC25A10, SIK1, TBPL1, DCTN1, SLC35E1, IMMP1L, HDAC2, UBE2F, PHC1, GNG8, KBTBD4, ICMT, PWP2, MROH1, GDF7, LYRM4, HSPA1B, TP53I11, SRPK3, SOD2, ATP5MC3, H3-5, HPS3, GET4, CCDC57, SLC51B, RPS10, TOLLIP, SLC25A35, IQCJ-SCHIP1, EIF3F, TMEM140, RHOU, ZNF768, TUBA4A, PCDHGA9, GATC, INTS5, RGL4, TSPAN18, NBEAL1, ANXA2, ETFB, CLK3, TENT4A, ZNG1A, C1QTNF9B, TUBA8, LGALS8, TPRN, ARHGEF39, AMY2A, FANCA, RND2, C5orf24, POLR2M, MAVS, PCDHGA4, ARL17A, TRIM59, EVA1B, FAM25G, UGT1A6, MBD3, SPATA2L, TSFM, TBC1D3G, BRF2, MEF2A, VAMP1, ZCCHC3, MGST3, ATG7, NDUFA11, DEFA3, MRPS17, ATP5MF, CTRB1, DYRK1A, ZNF177, ATOX1, ADAP1, AKAP17A, POLR2F, FKBP1B, GLI4, TMOD1, ANG, HBG1, RNF169, MFSD11, NDUFA3, ANKRD52, MAD1L1, ABT1, C1orf122, COG5, SFTA2, CYB5A, RPL9, TSSK3, NRARP, H2AC18, DCAF8, SGK3, RPLP2, MEF2B, ENO3, UBR4, LSMEM2, LRRC14, MTPN, MRPL42, ADH1A, MLLT1, RPS27A, VPS4A, TNFAIP1, MLYCD, CALML4, IDS, SERF2, TRIM74, CRIP3, UBXN11, TOMM40L, PEX19, GNAS, MBOAT1, LILRB3, GPSM2, CYB561D2, RBM12B, DNAJB9, NME7, SEPTIN1, SUB1, LRRD1, FAM161B, MTG1, CACNG4, DTWD1, PGA3, NBPF12, EIF5AL1, FAHD1, PDXP, CITED1, ANXA8, PDE4DIP, PRL, HPR, CHRDL2, RTEL1, TMEM134, LRPAP1, KHNYN, AARSD1, GOLGA8N, TMEM120B, MAPK12, AKR1C1, RBM7, RPL30, UGT1A10, KRT6B, COMMD5, AGO2, ERV3-1, TXNDC5, VPS33A, NUDT17, PPP1R3E, GNAL, CIMIP2A, WDR48, RPS13, TAC3, IGLL5, DEGS2, PGA5, ATXN3, MRAP, PSMA6, ASB6, MUC7, SOX18, PLBD2, ADAM17, FOXF1, CEBPA, RDH14, RHOF, PALM2AKAP2, DENND10, TMEM59, ARF3, PGAM5, ATP6V0C, RAVER2, PCDHGB1, NFAT5, PILRA, EFNA3, ZSWIM9, IFT172, NECAB1, AAK1, NEIL1, SPRR2G, IL18BP, ZBED1, NDUFA2, AS3MT, HOXD11, RABGEF1, C19orf33, SLIRP, TRIM56, HEATR1, PPAN, TRAPPC1, PPP1CB, ARHGEF35, SNX32, NSA2, RPL41, U2AF1, TUBB2B, CYB561A3, SLC18A2, TPPP, DNAJB6, PGA4, FUNDC2, FNTB, RAB3IP, CLMP, SDHC, CNPY2, TUBGCP4, RPL38, ACAD11, IGFLR1, SLC25A6, IL3RA, FBXO16, FMNL3, CPOX, HLA-DQB1, PLG, ATP5F1E, SRCAP, ZNF559, CKMT1B, PSMG4, ALDH2, TWIST2, ISY1, CD72, ANKRD39, PEX10, MTHFD2, GREM1, TPCN2, KRT75, CMC2, ZNF23, EMG1, RPL12, STIM2, PNLIP, METTL16, CENPP, WDR12, CAPN12, PCDHGB6, FAM25C, MXD3, GEMIN7, CCDC51, SMARCE1, CHCHD10, LYSMD4, PIGF, GLUD2, ADORA2A, AMY1A, LIN37, HLA-DQA1, BCL2L12, STON1-GTF2A1L, MTHFS, SCHIP1, PET117, OPN1SW, ZNF7, NBPF9, CYP51A1, UQCRFS1, SLC29A2, LRMDA, SPRN, TXNDC17, ZNF22, C11orf52, PRSS53, LSM12, MMP19, DNAJC14, ARF6, ABHD16A, SSR2, SPIB, TUBB3, SLC25A26, ABR, MYL6B, ALDH7A1, RFFL, RCAN3, MTX3, ZC3H10, SLC24A5, SLC9A3, IRGQ, MRPS23, RPS17, ITIH4, MOCS1, TMEM79, UQCR11, GAPDHS, TIMM13, SANBR, SARM1, YOD1, FAM47E-STBD1, TXLNG, GSTM1, ARIH1, ARHGDIG, FSCN3, ADM5, ZSWIM8, PTPRJ, MDM2, RAB43, RILPL2, POLR2J, PCDHGA5, FAM209A, UBD, PDLIM3, RPL32, TBC1D3, GGTLC2, PPP2R3B, FAM47E, PAQR4, RPS27, RAB5A, PTCD1, PYROXD1, SKP1, AJM1, CREB3, HLA-DRB1, SERPINB2, CNOT1, GSTZ1, PSMA1, RAPH1, ACSM3, RPL14, CYP21A2, PGP, TAX1BP3, MTSS1, EXOSC7, NUP62, FAM228B, PLGLB2, SERINC5, TUB, LNPEP, UTS2, KCTD14, RPS7, AQP1, ATP5PD, CERS6, SAP25, LGALS7, ITM2B, LCNL1, COG8, PAQR3, F11R, UGT1A4, NKX6-2, AGPAT1, NR1D1, VASH1, TTC14, POLR2L, IKBKG, RPL6, NPIPA3, BSCL2, SAA4, SDHAF2, GTF2I, GTF2A1L, GARIN5A, COA1, RASA4B, ENTPD5, NUPR1, NOMO3, FZD4, TRPV1, CGREF1, GPRC5B, RGPD2, NME1-NME2, CNTD1, PCDHGB4, C3, SLC19A1, C11orf96, TRIM16, PDGFRA, ABAT, HRH2, CPT1B, CFAP298, HOXC4, WDR27, PVR, SH3BGRL3, RNF103, MUSTN1, DDX47, FGFBP2, MAGED4B, SCLY, ZNG1E, CD27, PCMTD1, KRT6C, CSF2RA, ISG20, RGPD5, MYCBP, TMEM97, U2AF1L4, HPSE2, ANXA9, SPECC1L, PIK3C3, B4GALNT1, ORM2, TMEM184A, DCDC2B, EIF4EBP3, BCKDHA, DEFB4B, PCDHGB7, A1BG, USP15, ZNHIT1, AKR1B15, SORBS2, EIF5B, NOMO2, MTMR10, SF3B3, NOS3, TMED1, SMCR8, PNP, PRICKLE4, ZSCAN18, HOOK2, GNG10, GNAI3, TRAPPC9, HM13, SPDYA, NAP1L1, WBP1, RPS29, FBF1, RASSF3, EIF3C, MRPS33, ATXN7L3B, SNN, TRIOBP, LOC102724197, CHRM3, ABCB9, LYNX1, HBD, NRAP, C4B, PLCXD2, SLX1A, PCDHGA10, RPL26, EMILIN3, RPLP1, VAMP7, BBIP1, USP34, NPIPB11, BOLA3, PCDHGA8, AMACR, HCN3, DIRAS1, RPL23, SH3BP5, TPSG1, KCTD7, SERF1A, ZFYVE21, BGLAP, NACA2, TTLL3, CFB, HOXA9, NOP16, TIMM8B, RBMS2, GADD45GIP1, DDX39B, PCDHGA11, PYGO2, CCPG1, DONSON, HBA2, DIABLO, FBXO10, GSTT2B, GRK6, ZNF135, NOA1, SYNC, C12orf60, SNURF, ERI2, RPL22, LRRC8D, C1orf226, EEF1A1, KLC1, SLCO4C1, CCZ1B, NDUFB11, KYNU, RPS15, TCEAL1, PDGFRL, HYI, DYRK4, NBPF10, CDRT4, RNASEK, H4C9, RHOQ, PDE4C, PPTC7, ZNF706, HEXIM1, AVPR1A, DNAJC9, TMEM115, SRPK1, MRPL22, PDE7A, NOPCHAP1, TBC1D3F, PTGES3L-AARSD1, PDF, DEFA1, UNKL
Column: 41598_2020_59516_MOESM3_ESM.xlsx-S2B_-_4_fold_diff-Unnamed_1; 41598_2020_59516_MOESM5_ESM.xlsx-S4B_-_GTEx_Discordant_Samples-Table_S4B_Discordant_samples_which_have_divergent_expression_values_for_DQ_genes_in_GTEx; 41598_2020_59516_MOESM4_ESM.xlsx-S3B_-_GTEx_fold-change_diff-Table_S3B_Large_inter-pipeline_differences_in_fold_change_estimates_for_the_same_sample_pairs_among_discordant_genes_in_TCGA
Caption: DQ genes (11.61%) are known to be frequently affected by multi-mapping reads (Supplementary Table **S2**)  Supplementary Table S2

Paper: PMC7026138 (part 1 of 2)
